Paper: PMC3758785
Gene lists read by software from the paper's tables and supplementary files (Rummagene). Names were converted to human gene symbols, whatever the organism studied; row order is not kept.

Column: v1.xml-Table_1-Symbol
Genes (20): ACTB ACTC1 ATP5F1B COQ9 HNRNPF HSPA5 HSPD1 LDHB MDH1 MYL2 MYL3 PDIA6 PPP1R7 TOLLIP TPM1 TRIM63 TUBA1A TUBB TUBB4B VIM
